Paper: PMC10665388
Gene lists read by software from the paper's tables and supplementary files (Rummagene). Names were converted to human gene symbols, whatever the organism studied; row order is not kept.

Column: 41598_2023_47631_MOESM9_ESM.xlsx-Table_S2-Table_S2_Fatty_acid_metabolism_genes_associated_with_prognosis_in_gastric_cancer
Caption: related to OS were picked out by univariate Cox proportional hazard regression (Supplementary Table **S2**)  Supplementary Table S2
Genes (50): BCKDHB, GABARAPL1, MMAA, ACSM3, EPHX2, ACOX3, ELOVL4, MMACHC, SLC25A17, IDH3B, CPT2, AUH, TP53INP2, FAAH2, SUCLG1, ACADS, HSD17B4, SLC22A5, CYP1B1, HSD17B8, LTA4H, FH, FADS1, GPD2, ACACB, SLC27A1, PSME1, FABP2, PTGES2, ALDH9A1, GRHPR, INMT, IL4I1, LTC4S, MCEE, DECR1, GGT5, DDC, METAP1, MGLL, ODC1, ACADSB, HACL1, HIBCH, ADIPOR2, PDHA1, MDH2, AOC3, SLC27A2, LGALS1

Column: 41598_2023_47631_MOESM10_ESM.xlsx-Table_S3-Table_S3_Differentially_Expressed_Gene_DEGs
Caption: the Cluster-2 subtype compared with the Cluster-1 subtype (Fig. 3A, B and Supplementary Table **S3**)  Supplementary Table S3
Genes (249): SRPX, RCAN2, CR2, SERPINF1, TOP2A, PRRX1, GINS2, EMILIN1, C7, PALLD, GLT8D2, NR2F1, BEX4, MEIS1, STON1, PODN, LDB2, CFD, KANK2, C1S, PTGIS, CCNB2, MMP12, FHL1, FOXF1, GAS1, CYBRD1, SSPN, AURKB, MEP1A, SFRP4, MFAP5, CAP2, UBE2C, ACTA2, FLRT2, KCNMB1, PDE1A, SMYD1, OIP5, C1R, KCNMA1, ARMCX2, MATN2, DPYSL3, PDE5A, TCF4, PRND, FNBP1, PLSCR4, CGNL1, THBS1, SPARC, SORBS1, LUM, CHRDL2, IGFBP7, IGFBP4, TCEAL3, GYPC, FCRLA, TGFB3, MYLK, INMT, SYNPO2, GOLT1A, PBX3, FBLN1, SNRPN, MAMDC2, MYL9, CCL20, BUB1, CCL19, COMP, MXRA7, MYH11, SCG5, JAM2, ABCA8, FNDC1, CYP1B1, ANGPTL2, CTSG, PRICKLE1, TNC, CCNA2, FRZB, COL14A1, PPP1R3C, DDR2, LRRC32, CH25H, FCER1A, MFAP4, CRYAB, MYOM1, ACTG2, IGFBP6, EDNRA, PNCK, SETBP1, BARX1, PTGDS, GREM1, LIMS2, HSPB7, SPON1, CD79B, HEYL, CPE, CNTNAP1, CNN1, AURKA, MSRB3, LAYN, LOXL4, ZSCAN18, TMEM100, MGP, CLDN5, GHR, PI16, SERPINE2, SFRP2, HOPX, RFTN1, SGCE, COL6A2, MRGPRF, HSPB6, PDE7B, SVEP1, EFEMP2, ROR2, CALD1, RARRES2, RGS5, MPDZ, EML1, CLIP3, JAM3, PDK4, GABRP, CSRP1, TPX2, RGS4, LMOD1, ITM2A, TSHZ2, ITPKA, SOD3, CXCL12, TIMP3, REEP1, TMOD1, PLAC9, SPARCL1, OMD, FBLN5, EFEMP1, CDH11, TIMP2, DPT, MEF2C, CASQ2, SMOC2, AEBP1, SLIT2, FXYD6, ECM2, RERG, PPP1R14A, RECK, CILP, CLEC14A, CDC20, CTSK, IL33, TGFB1I1, CENPN, MN1, MOXD1, SLC27A2, ALDH1A3, COLEC12, COL6A1, CCL21, PRICKLE2, TACR2, THBS2, AP1S2, TCEAL2, PDLIM3, CPXM2, FERMT2, VIP, PDGFRL, CFH, SCRG1, C14orf132, DDC, C1QTNF5, CDCA3, TGFBR3, ISL1, PRSS3, GNG11, DCN, FLNC, OGN, TAGLN, BNC2, RGMA, LMO3, NEXN, TMEM47, NDN, ABI3BP, FAM107A, FSTL1, PLA2G4C, CLDN11, COX7A1, TPM2, THBS4, FBLN2, COL8A1, SFRP1, TMEM119, GZMK, TSHZ3, SYT11, MYH10, RSPO3, DES, PGM5, SERPING1, CACNA1H, DACT3, CAV1, SPOCK1, RBPMS2, APOD, MELK, RNF150, HSPB8, A2M, SMTN
